Paper: PMC4872343
Gene lists read by software from the paper's tables and supplementary files (Rummagene). Names were converted to human gene symbols, whatever the organism studied; row order is not kept.

Column: 13073_2016_310_MOESM12_ESM.xls-Sheet1-ass_genename
Genes (252): U2SURP, TBC1D2, CD9, RIDA, FBXO16, UCK2, VASN, GNAO1, MUC1, RBM28, MTF2, H2BC12, CLUH, RUVBL1, DUS2, ZNF566, SGTA, H2AC12, FAXDC2, HLA-DPB1, AHCTF1, POLE3, HEATR1, FAM20C, FAM216A, NSUN5, IL1R1, TTL, FLT1, TEX15, CDCA7L, CAMK2N1, CPA4, TSR1, CENPL, SNU13, XPO5, HERC6, NOTCH3, CLN6, CEP85, ENPP2, PUM3, COA7, TTYH2, PCOLCE, STAT1, DCTPP1, CENPP, WDR36, RRP1, NRP2, KANSL2, KAT2A, SLC5A6, CHD7, MPP7, TRMT10C, PUS7, TTC7A, DHX33, AHCY, MDC1, DOCK2, MSTO1, NOP58, NRXN3, SERPINB9, COL5A1, ZWILCH, SUPV3L1, CDC7, RECK, MREG, ABCA3, CD248, BCCIP, LMOD1, RMI1, RCC1, TSEN2, CKS2, CYP27A1, OSBPL1A, FCHSD2, LRRC8B, TRAP1, HPSE, MCMBP, NUCB1, RHOD, ELFN1, TXNDC15, TIMM21, PCBP4, CDCA7, QTRT2, TLCD3A, NUP160, NPW, KIFC1, MRPS25, PTRH2, OXCT1, PDCD11, FSCN1, GIMAP2, EHD1, ZGRF1, ZNF485, NUP107, GSN, PRKDC, GPRC5B, YDJC, SNAI1, OSBPL5, ZFP36, DNAJC2, PDP2, ATR, MASP1, CNNM1, IGF1R, BCL9L, NUP155, ASB13, MRTO4, TFRC, ORAI3, NIP7, SCARB2, NUP35, CDK5RAP1, PLXND1, ARG2, RDH10, NSUN2, LIN7A, DDX31, DKC1, DARS2, ABCD1, KHK, POLR3G, PAK1IP1, CD63, DKK3, MSH2, FTSJ3, PNPT1, EEF2K, NDC1, NUP205, ADGRA3, FERMT1, NOLC1, NUP210, NDUFB9, TCOF1, THBS3, TOM1L2, SLC18B1, SEH1L, NOP14, CUTC, NOC3L, NAT10, ADAT2, IFI44L, KLHL5, AATF, PRPF19, HLA-DPA1, RPIA, RHBDF1, POLR1C, MYO19, WDR74, TGM2, WDR12, PBLD, RPP40, SIMC1, PRMT3, KLF11, LAYN, EXOSC2, MCM2, SRSF7, ISYNA1, CALCOCO1, SNRPD1, LTBP1, CAD, CXCL16, PES1, LRP1, MMP2, GTF3C4, NOP16, MRPS6, SMARCA2, MDN1, MANEAL, NOB1, RASGRP3, SRGAP1, IFI35, THNSL1, IFIT3, RUMY4, POLD3, PGAP2, CTDSPL, TFAP4, MCM4, ANP32E, GINS3, CD109, MAK16, DHX58, BYSL, CAPN1, ZC3H8, ARMC9, TUFT1, EXOSC5, HAUS8, CMSS1, GCLC, BMERB1, SLC16A1, SFXN4, SLC16A10, TMEM25, SLC1A3, SMPD1, EBNA1BP2, LRIG1, CLMP, PFAS, UBE2C, CCDC86, SLC25A19, LARP4, CSE1L, RANBP1, GNG2, CMBL, POLR1B, TOE1

Column: 13073_2016_310_MOESM10_ESM.xls-Sheet1-Associated_Gene_Name
Genes (1579): CNOT10, SGIP1, BMERB1, MASP1, SLC39A8, RSL24D1, ARMCX2, PRICKLE1, ARL6IP6, LBH, WDHD1, SBSPON, POLR1E, THY1, CD109, IL1R1, ZBTB20, GFPT1, RASEF, SASH1, CENPI, JAM2, CDKN1A, WIPF1, KHK, GBP4, MGME1, VAT1L, DDX31, KATNAL1, FKBP5, PITPNC1, TRAM1, CRISPLD2, CADPS2, NUCB1, ZNF107, PRRX2, HLA-DPB1, TNFRSF11B, TGFB1, SLC6A9, TRIM5, ADAMTS15, CXXC5, RFC4, PLAAT4, FAXDC2, FASTKD3, SGK1, KCNK2, OLFML3, IFIT1, GBP3, PRRX1, EXOSC8, RIPOR2, DUS2, ETNK2, GART, PMP22, DMPK, IFI6, NTM, BST2, RNASEL, IGFBP2, AKAP1, RNF138, ZNF138, GREM1, MYO19, GRIK2, POLD4, SERPINE2, MRPS6, PDCD2L, PUS7, RDH10, TWSG1, VIT, EFEMP1, STMN2, ZNF347, TCIM, AP1AR, LAMB2, PEAR1, CCND2, CCN2, ABCC5, FZD4, LDLRAD3, SERPINB9, GINS3, MR1, RFWD3, MRPS2, CNNM3, FBXO5, CALCOCO1, MFSD6, USP9Y, TIMP2, LHX9, CHML, EDA2R, ALDH2, SYNE1, THBS1, GRK3, NFIA, TMEM119, UTP15, CCP110, NAALADL2, DCLRE1A, FIGNL1, MORC4, PTER, NOP14, TMEM255A, SHMT1, ANKRD18B, MASTL, TRAIP, NRN1, SLC16A1, ZNF682, CACNA1C, PTPRU, ATR, FTSJ3, AKAP6, SMPD1, ADORA2B, MYOCD, TOX, LMOD1, TCP1, PTN, PIK3R3, ASB5, CHD7, BATF3, PTGER2, OSBPL6, NFASC, TIAM1, SERPINB7, FAM114A1, GRK5, KRT19, ANO10, PPT1, SOCS5, SPHKAP, APPL2, TUBD1, CYP4V2, H3C2, MIX23, MMS22L, RTL8B, EIF4A2, IL1B, STC1, KRT7, TIMM21, PLCE1, ADAT2, TNFRSF9, CNTN3, FBXO45, BCL9L, TLR4, PARP1, HLA-DPA1, TMBIM4, PPIF, TTC39C, SPRY4, RAVER2, XRCC2, CARMIL1, LGALS3BP, PRDM1, CSE1L, DAB2, SLC38A4, BOC, GMNN, BUB1, L2HGDH, RCC1, STS, SERPINB8, ARMC9, TNS2, H2AC18, DKC1, CTSZ, FSD1, ABCC3, H4C13, LRP10, CHRM2, MAK16, HERC5, LARP4, SLC25A19, MTBP, HMGCS1, FRRS1, PTPRM, SEL1L3, CEP68, H4C4, ISLR, TRMU, ADAMTSL1, AGPAT5, METTL2A, ZNF100, GJA5, SLC6A15, DOCK2, AR, PPARA, SLC25A23, NOTCH3, GLRX, RGS2, SELENBP1, PLSCR1, NMI, TROAP, GEM, LAMA1, SLC25A37, PCDH10, CXCL11, BAIAP2L1, DNAJC2, H2BC3, ACTC1, MAP1B, G0S2, C1RL, H2AC12, SLC1A3, KCNJ3, ZNF85, NDUFAF7, MX1, STAT2, GXYLT2, PKMYT1, MALL, MSRB2, H1-5, XPO5, COL6A1, KHDRBS3, PSMB8, BOP1, RAD51, OBI1, GTF2IRD2, NEIL3, LBR, LOXL2, QTRT2, MPP7, RRP9, POLD3, CENPW, SIDT2, TMEM209, CNNM1, RUMY1, FKBP7, PRUNE2, PBLD, BLMH, PCMTD1, CDH6, NOP58, CMBL, CABCOCO1, MYC, IGFBP3, OSR2, FAM180A, ORC6, FANCL, CALML4, CASTOR2, ALG10B, RNFT2, SFRP1, TBC1D8B, TSHZ3, SECTM1, COQ3, FLI1, IPPK, YDJC, FGF7, RECK, ADM, POLG2, PLK2, CLIP4, BDKRB2, SLC19A2, WDR12, H1-2, PTGFR, TBCEL, PACRGL, SEH1L, NUP155, GCNT4, PODXL, TNFRSF10D, NUP210, RPS6KA2, UTP18, PARVA, RAB38, CCDC71L, TMEM47, SOD3, AGTR1, ZNF431, PARP12, FST, SLC6A6, APOL1, OSBPL1A, TTLL12, GTF3C4, PRPS2, GPNMB, SULF1, CCPG1, LTBP1, TOM1L2, AFAP1, ZNF43, AHI1, NSUN2, XAF1, MID2, COL3A1, AURKB, CAMK1G, HLA-B, PATJ, IDUA, ELN, FANCI, SLC25A33, MGLL, DIO2, TGFBI, MRPS27, KITLG, IFIT5, SESN1, TEX9, LXN, NKRF, RFC3, NT5E, TDRD7, DEPDC1, IFITM2, MYO1D, GALNT3, EPSTI1, ADAMTSL4, SCUBE3, PRMT3, HPSE, NUP205, MRAS, PES1, KIF26B, NTN4, TCP11L2, ELAC2, CDK5RAP1, MAN2B2, TIAM2, OAS1, MOXD1, GIMAP2, RNF182, PLTP, SHOX, ZC3H6, SH3BGRL, MAB21L1, RHOBTB3, SLC1A4, MCM2, TMTC2, ITGB3BP, TP53INP1, ARPC1B, UNC93B1, EME1, TFAP4, TAP1, MVP, MT1F, ABCA3, SRRD, CHORDC1, MCM3, PSG2, CDCA7L, ZNF473, MAN1A1, H4C1, PLPP3, MED12L, INTS13, GMPR, RAD54B, ATAD5, SERINC2, OASL, ACTG2, TLCD4, AHNAK2, PSG5, TTLL1, U2SURP, KRTAP2-1, MMP2, TMEM87B, ATP2B4, CALHM2, REXO4, CEP85, EIF2AK2, OLFM4, NLGN1, SIRPA, KRT34, EXOSC9, SRPK1, CXCL10, MFAP5, TRMT10C, AUNIP, TTLL4, NUP50, CARNMT1, CLUH, RAB3A, RASGRP3, EIF3J, RBPMS, EFEMP2, CREB5, GRPEL1, TMEM204, PAMR1, SAMD9L, GLT8D2, LHFPL6, ACKR4, TTC7A, AK5, UBE2C, LMO7, NPM3, TMSB4X, KCNT2, SQOR, GSTM4, RUMY4, MMP3, PERP, CAD, RBM28, SLC39A11, DSCC1, ENPP2, CD248, ARRB1, JAG1, AHCY, SLCO3A1, TIPIN, SULF2, ADGRL2, TFAM, DDX10, MXRA5, CREB3L1, PMAIP1, MMP19, HSPB6, PRSS12, FABP5, TSEN2, CLDN1, GNPDA1, CRHBP, ANP32E, STEAP1B, SERTAD4, KLHL8, SPP1, HOMER1, FERMT1, LRP1, CLN6, IGF1R, MAP3K7CL, ZNF91, FBN2, CTSO, SHCBP1, HAUS8, PSG9, PDE5A, TERT, ISYNA1, MYBL1, PXDC1, TPD52, LOXL4, YPEL5, WDR41, FANCA, EREG, KANSL2, RLIG1, CHPF, LIPA, GTSE1, CMTM7, RARB, KRTAP2-2, PDCD11, HELLS, HLA-F, ATL1, RHOD, NCKAP5, FAM216A, TMEM263, CD99, RBBP8, SASS6, MAGED4B, ZBTB4, SGCE, PLXNA3, F3, PAPSS2, TMTC1, DGKA, ATP10A, NDRG4, DNA2, SLC25A10, CREB3, LSM6, ANXA11, NUCB2, SYNC, UBE2S, AMIGO2, LPAR6, TSR1, MANEAL, FHIP2A, POLD1, POSTN, FSBP, TMCO6, PIGA, C5orf34, DENND3, BMPR2, LRRFIP1, ACTR5, H4C12, PYGL, COL4A1, TIMELESS, PPM1K, TBC1D2, DCAF16, TRIM22, HROB, CFB, SLC43A2, SNTB1, GABARAPL1, GRIA3, DDR2, MAGI2, GULP1, PRSS23, ALG10, HAUS6, CCND1, HAS2, TAP2, SHPRH, ARRB2, DDX55, GNG11, ENO2, TACC3, SMS, KLHL23, GINS1, COL1A1, RFC5, AMOTL2, LRR1, POLR3G, PDZRN3, NTF3, KLHL5, NPR3, LPAR4, TNFSF10, EXOSC2, SLC16A2, AATF, ANP32A, NUP54, ABCA2, GASK1B, CCDC80, CD63, NRP2, CMSS1, MCM4, FASN, LDB2, PRPF4, FLT1, TEAD4, DKK3, COIL, FAM20C, RBL1, HIPK3, QSOX2, TTI1, MYLK, METTL2B, MYO1C, DIXDC1, IDO1, PCDH18, EPS8, SH3BGRL2, COL15A1, FZD3, NIP7, CDC7, MTERF3, IFIT3, PLXND1, GTF2H2C_2, HGSNAT, RUMY3, HEATR5A, CXCL8, CFH, LAS1L, VPS13A, FKBP9, LOXL3, APCDD1, KLHDC1, TMEM98, UNC5B, DHRS11, SIM1, PLXNC1, TMCC1, LRRN3, DHODH, TRIM2, NUP160, SIAE, SGCD, CUTC, CA5B, FMNL2, NBEAL2, CELF2, TTL, WDCP, KIF11, PDP2, CIPC, LRRC8B, RAE1, PINX1, SLFN5, DOCK9, TAOK3, SAMD15, TMEM161A, ATL2, JUP, SEMA5A, ARID5B, ESYT1, COLEC12, CLGN, ULK2, H4C14, MRPL2, ISG15, PDLIM1, FRY, H4C2, TUFT1, PSG1, HMOX1, CHAC2, NOC4L, RIDA, PDCD1LG2, GAL3ST4, CHD1, ZNF485, SUV39H2, MAGED2, SYT1, ARFGAP3, SGTA, EFHD1, FBXO16, GRAMD1B, WWC1, MRPL39, GUF1, UTP4, SNRPD1, PUM3, STING1, POLR1B, CAPN1, RIBC2, LRIG1, LRBA, SLC38A11, OSR1, ZIK1, SHROOM3, CAMK2N1, CXCL16, SLC7A8, SLC35F2, TRIB2, MDN1, GRAMD2B, PABIR3, C1S, VGLL3, TMEM67, KARS1, HASPIN, SLC68A1, COL6A2, DCLRE1B, LIAS, TMEM177, MSTO1, FAM111B, KCTD14, SIPA1L1, SLC43A3, EPB41L3, MBOAT1, TAGLN, EXO1, WDR74, KDM1A, CFLAR, PGPEP1, PSMG1, SPTLC3, CERCAM, PWP2, FAM81A, MSH2, DNAAF9, TES, ARHGAP31, RCHY1, ID2, OXCT1, GCSH, FAM169A, ANTXR2, B3GNT5, PHACTR2, EXOC3, XPO4, ODC1, SLC25A15, CPT1A, PRIM1, VASN, ASS1, TCOF1, FSCN1, MAP3K21, MRPL4, VSIR, PTPN22, INA, MXRA8, DYNC2H1, FHIP1A, DHX33, IFIT2, RMI1, H2AC15, KRCC1, FLRT2, MRPL22, GTF2IRD2B, GTF2E1, GPD1L, PLCH1, TBCK, ARFGEF3, LIMCH1, PPP1R9A, ERLEC1, ZNF135, IKBIP, HDAC5, DKK1, GREM2, SMARCA2, CYBRD1, CDCA7, RHOJ, DDIAS, SLCO4A1, RNF150, RFC2, LMBRD2, SLC5A3, RND3, CPXM2, FBL, COA6, MIS12, SNX29, POLE2, PTCHD4, GPX8, MCM10, PDGFA, SEMA3E, DEPDC1B, CMKLR2, DHX58, CPEB2, EEF2K, RRP1B, OXNAD1, CCDC92, ANGPT1, GALNT18, WDR3, PCYOX1, PTGFRN, RHPN2, PRPF38A, PDGFRA, PRKDC, NR2F1, CCNDBP1, CKAP4, CDC6, SLC16A10, SLC2A10, DSEL, ERV3-1, ISG20L2, PLSCR4, PIERCE1, IL31RA, SYPL2, ECM1, NOP16, IGFBP6, BDKRB1, GLMN, SCML1, ARSA, HTRA1, DDX11, GDF15, RNF152, PSG7, PGAP2, CD9, CRIM1, POLR1C, SLIT3, RANBP1, KDM4D, SLC16A7, SNRPF, EVI2B, KIFC1, THBS2, EMP1, RCL1, CENPQ, KRTAP1-1, THEM4, CTDSPL, SLC15A3, DNALI1, SQLE, PMS1, KIF14, SDC2, APOBEC3G, SYNPO2, SHQ1, COL1A2, MUC1, CAMK2D, PYCARD, MIPOL1, LYRM7, LAMA4, CALHM5, PTGS1, MNS1, PLK4, GSN, MICAL1, GAL, PEAK1, ZNF680, NEDD9, OAS3, IL13RA2, SLC19A3, ADGRA2, PDGFRB, H2BC12L, SMAD7, OCLN, GLDC, TEX10, SCD, ARHGAP1, THOC3, TCEAL6, PRMT6, DOCK4, SPATA18, H4C6, EHD3, ZNF566, TBX15, L1CAM, BLM, IL13RA1, MCMBP, TICRR, ATP1A3, ATXN1, NDUFB9, APOD, HOXA11, LMBRD1, MKX, MDM2, CAMK4, NR4A3, DCTPP1, NFE2L3, RAB3IP, AGA, ZFP36, SLC7A2, DUSP1, LAP3, MBD5, SLC30A4, NRXN3, GCFC2, DDI2, WIPI1, VAMP4, SH3BP4, CTSB, IFITM1, COL6A3, NCAPH, ALDH3B1, SOD2, POLE3, CXCL12, RPP40, MRTO4, DSP, BST1, ORAI3, SLC9D1, MREG, BRI3BP, CENPU, TLR3, RMND5A, TAF1A, NOP56, MTFR2, LMCD1, COL4A2, PLPPR2, TLL1, PLEKHA6, CDCA2, CPM, PLEKHH2, PLS1, ASB13, RHBDF1, STK32B, PLPP4, ATP1A4, ADGRA3, UBA7, MFAP4, LCP1, CDH11, C1R, CERS6, HSPB8, LAMA2, TK2, CCNB1, TXLNG, ACOX2, POLA2, RIOX2, IFIH1, NOC3L, LUM, MGP, SLC8A1, H2AC14, SELPLG, TRIM38, ANKRD27, TPD52L1, OSTF1, ZNF607, CSPP1, CNTNAP1, TMEM130, MND1, IGF2BP1, KRTAP1-4, RASA4, ADRA1D, YEATS4, CYP1B1, H2AC17, MCOLN3, MTMR4, SLC5A6, CYB5R2, GSTM5, GTF2H2, SORD, FAM120C, GAS6, RAB30, GPX7, TIFA, STEAP1, RSAD2, CDT1, FEN1, RASA4B, HAPLN3, FRMD3, CREBRF, IGFBP5, TIMCC, LTBP3, SUPV3L1, UTRN, MAGED4, MRPS31, CMPK2, MRC2, TCF7L1, MYADM, DBF4B, ADGRL4, B3GNT9, NAT10, WDR36, GDAP1, RRM2B, SURF2, VASH2, SLC25A13, GSTM1, LAMB1, ENOPH1, EDNRA, THBS3, BNC1, BRCA2, HSPA14, MTF2, FAM161A, FXN, SELENOM, PARPBP, PAK1IP1, SLC18B1, FRAS1, FOXN3, CCDC86, NAA25, SLC29A3, NPW, HSD17B7, TEAD2, PSTPIP2, COL5A1, TRIM14, RRP12, LYPLA1, MGARP, FAM117B, SSRP1, GTF2H2C, ZNF681, KIF18A, CPQ, POLR2H, ARHGAP24, FAM234B, OXSM, FAP, BYSL, SHISA4, IFI35, DARS2, LPAR3, CASP1, AMPH, CCDC15, KIF15, TNFRSF21, ETHE1, FMN2, ARSK, F10, GPRC5B, NPAT, IGFBP7, NLGN4Y, BRCA1, SGCB, MLPH, CHRNA5, TOE1, E2F5, JHY, AFAP1L1, EXOSC5, ARNT2, PCBP4, ZMAT3, MTCL3, TTC3, SUGCT, SLCO2A1, BORA, NID2, PNPT1, ANTXR1, EVI2A, CDKN2A, RGS16, MIPEP, TTK, RRP1, MAMDC2, AHCTF1, RPF2, THEMIS2, IRAG1, CRABP2, NOB1, ACAT2, RARG, ARRDC4, CKS2, ERCC6L, PCOLCE, TIMP3, ZWILCH, SVEP1, SAMD9, CALU, ERMAP, CHAF1B, FSTL3, DHRS3, TESK1, ITGA11, TCEA3, KRTAP1-5, CALD1, PLCB4, EFNA5, CEMIP, MITF, SERPINB1, FOXRED1, DRAM1, DNTTIP2, ERAP2, KNTC1, SNRNP40, IFI44, TEX15, TYW3, PRMT5, ELOVL2, NPR2, KCNE4, KIAA0040, UNG, LTBP2, KCTD20, CENPL, TXNDC15, LPAR1, TSHZ1, LRRC17, FHL1, CDC25A, ABCD1, SVIP, SH3RF2, MPHOSPH6, ADGRD1, A2M, SAAL1, PARP2, NUP35, LEF1, POLR1H, DAAM2, MMP14, OXTR, SLC66A3, H2AC20, ADAMTSL5, HMGCR, SLC44A1, PLA2G4A, TLCD3A, SCML2, FNDC4, LGALSL, DTL, ITFG1, UPF3B, WFDC1, CDCA5, KCNN2, LIN9, FLVCR1, ABCC9, ZNF141, BACE1, CPA4, ID1, LAYN, BDNF, IGF2BP3, ADCY9, SOCS2, PRAG1, RUMY2, KIAA1217, CDC45, PODN, GNAO1, SELENOI, BMP1, SP110, SLC16A4, DNAAF2, FZD7, SNU13, PPARG, GCLC, ITGB5, BTG2, H4C11, ALDH1L2, ETV6, LSM2, COBLL1, IRAK3, RPS27L, TRAP1, KIF13B, GSTM2, BMPER, OSBPL5, MYL9, BUB1B, CHAF1A, PTGR3, LOX, ACTA2, ZNF738, HOXA9, FBLN1, NUAK1, VEGFC, PRPF19, H2AC21, OPTN, RASGRF2, PRKAA2, TPBG, GYPC, ANKH, CLYBL, ELF1, CXADR, MECOM, FCHSD2, ADAMTS1, DDAH1, GINS2, SLF1, NFIB, TMEM117, RUSC2, BGN, IGFBP4, KRTAP2-3, CENPK, MAP1A, NUP85, FAS, ALDH1A1, C1orf198, KLF11, BNC2, SEC24D, NSUN5, EHD1, CKB, FBXL7, URB2, ZHX2, SAMHD1, SEMA3A, CAVIN3, PLXNB2, RTL3, EVA1C, CEBPD, ZCCHC14, PLCB1, MRPS25, SLC23A2, VLDLR, SNAI1, RUVBL2, TNS3, HEATR1, PHOSPHO2, STAT1, MTFR1, ZNF521, PRTG, ZFAND5, CCL5, GEMIN4, BCS1L, TFRC, CLMP, TMEM25, DOCK11, RAD51C, ELFN1, ATOSB, NUP37, WNT5A, RELN, MGAT5, TFAP2C, CSF1, PTGIS, GPR137B, TSPAN13, SERPING1, PLA2R1, IFI44L, SCARB2, ATP9A, ZNF93, SDC3, PTPN13, UCK2, P3H2, FANCD2, ADAMTS2, PTRH2, DCN, RUVBL1, PIM2, IKBKE, CLIP3, COA7, HERC6, DMC1, MRPL46, ZNF420, ASAH1, FBN1, ENTR1, EBNA1BP2, SSPN, ABCA1, ROPN1L, SRSF7, GNG4, RCC2, MTMR10, LMF1, CRYAB, RIGI, CTSK, UHRF1, H4C15, PNN, SUSD6, PSG4, MANSC1, TRPA1, USP53, NOLC1, LMNB1, PDGFC, CENPP, WDR35, GNG2, DHCR7, HBEGF, APOBEC3F, PSG3, TGFB2, POLR2D, ZC3H8, SLC27A2, PARP9, MRM3, SEMA7A, OLR1, CLDN11, PSMC3IP, AEBP1, PTGS2, SFXN4, PSMB9, ALKBH2, IFI27, TTYH2, FUOM, EPHA4, BARD1, VRK1, CGAS, NOPCHAP1, STYX, MFGE8, MCAT, CHPF2, SIMC1, PDK2, RPIA, PKD2, RRAS, ZNF257, ZCCHC24, CYP27A1, TNS1, MDC1, PRELP, TGM2, THNSL1, KAT2A, TBC1D4, LIN7A, SERPINF1, HJURP, HMMR, DNAAF11, BCCIP, PDE1B, FGD4, FBLN5, GPC1, HORMAD1, NDC1, SRGAP1, BZW2, NES, ZNF273, ARG2, ABCE1, DUSP6, ADSL, NSMF, CPNE7, MRPS23, CKS1B, PAXBP1, ADAMTS5, ZGRF1, ORC1, TGFB1I1, POLA1, LY96, E2F8, PBX1, TENT5A, DDX60L, WDR17, SLFN13, RRP7A, H2AC19, FAAP24, QRFPR, GALNT5, ENDOD1, DCLK2, NIPAL2, BMP4, CCDC34, S100A4, KDELR3, NUP107, H2BC12, PFAS
